Paper: PMC10620695
Gene lists read by software from the paper's tables and supplementary files (Rummagene). Names were converted to human gene symbols, whatever the organism studied; row order is not kept.

Column: DataSheet1.docx-0-Gene
Caption: Click here for additional data file
Genes (5): COL1A1 COL4A1 GAPDH MMP3 RPL13A
